Paper: PMC10806268 (part 103 of 167)
Source: Rummagene, which extracts columns of genes from supplementary tables. Genes are given as human symbols even where the study used another organism, and not in the table's order.

Column: mmc5.xlsx-h_all_v2022_1_Hs_symbols-Unnamed_360
Genes (540): ABCG2, ACACA, ACTB, ADCY4, ADGRF1, ADIPOR1, AGO1, AHCTF1, AJM1, AKR1B1, ALKBH1, ALLC, AMBRA1, ANAPC15, ANGPT4, ANGPTL4, ANKRD53, APOH, ARG1, ARHGAP29, ASGR2, ASXL2, ATF4, ATN1, ATOH8, ATP11A, ATP1A2, ATP1A4, ATP5ME, ATXN1L, AVPR1A, BAIAP3, BCAT1, BIRC3, BMP10, BMP4, BOD1, BPIFB3, BPNT2, BUB3, C1QBP, CABLES2, CACNA1D, CACNA1E, CACNA1S, CACNB4, CALCA, CAMK2G, CAMKK1, CAMLG, CASP3, CBX8, CCDC25, CCDC57, CCL23, CCL3, CCL5, CCT3, CD28, CD2AP, CD40, CD5L, CD68, CD83, CDC25C, CDK1, CDS2, CHD7, CHMP1B, CHMP4A, CISD2, CLEC4D, CLRN1, CLSTN1, CPLX3, CRLF1, CX3CL1, CXCL12, CXCL16, CYP4F2, CYRIA, DAAM1, DCUN1D5, DDRGK1, DDX18, DDX60, DGKZ, DIABLO, DKC1, DLL1, DLL4, DNAH10, DNAJA1, DNMT3L, DPF2, DSTYK, DTL, DTNBP1, DUSP5, DVL1, DYRK1A, E2F3, EEF1AKMT3, EFEMP2, EIF2AK3, EIF4G1, ELANE, ELOVL3, EMC4, EMP1, ENDOG, EPN1, EPN2, EPS8L3, ETV4, ETV5, EXT1, EXT2, F11R, F2, F2R, F2RL2, F7, FADS3, FAM161A, FASLG, FASN, FASTKD2, FAU, FBXL22, FBXL5, FBXO31, FBXW11, FCGR2B, FEN1, FERMT1, FEZ1, FGF1, FGF10, FGF13, FGF2, FGF7, FGF9, FGG, FKBP2, FLRT3, FLT1, FMR1, FN1, FOXI1, FOXJ1, FOXM1, FUT7, FZD4, G6PD, GABBR1, GABRR3, GAL3ST3, GALR1, GARRE1, GDPGP1, GET3, GFER, GFRA3, GJB1, GNA11, GNAI2, GOLGA2, GPATCH3, GPC3, GPC4, GPD2, GPER1, GPLD1, GPRC5A, GPT, GRHL2, GRIN1, GSK3B, GUCY2C, GUSB, H1-3, H2AZ1, H2BC10, H4C11, H4C13, HCN3, HDDC2, HDLBP, HEATR1, HECW1, HES1, HEYL, HGF, HK2, HLA-A, HLA-E, HMGB1, HMGCR, HNF1B, HNRNPU, HRC, HSD17B3, HSD3B1, HSPA8, HTR2B, HTR7, HTRA2, HTT, HYAL3, ID2, IFI27, IFNA5, IFNG, IGF1, IGSF9, IL27, IL33R, IL36B, IL6, IL6R, IL6ST, IL9, INHA, INHBB, IQGAP1, IRAK4, IST1, ITGB1, ITGB1BP1, ITGB3, ITPR3, JAK1, JUND, KCNA10, KCNA2, KCNB1, KCNH1, KDM1B, KDM6A, KDR, KIF23, KIF2B, KIFC3, KIR2DL4, KLC1, KLHL1, KLHL22, KLKB1, KLRC2, KRT20, KRT35, LAX1, LCP1, LDLR, LGALSL, LIMK1, LMOD2, LPCAT1, LRFN3, LRP8, LRRTM3, LSM1, LTN1, LYN, MACF1, MACROH2A1, MAD1L1, MAFB, MAGEB5, MAGI2, MAML2, MAP3K20, MAP3K5, MAPK15, MAPK7, MAPK8IP3, MAPK9, MATR3, MAX, MBIP, MECP2, MELK, METAP1, MIF, MKS1, MLPH, MLXIP, MMP10, MMP3, MRM3, MRPL1, MRPL39, MRPS7, MSI1, MSRB2, MTA2, MTTP, MUC1, MYOC, MYPN, NACAD, NAGLU, NAIP, NCBP2, NDEL1, NDUFB7, NEDD1, NETO1, NEURL1, NF1, NFKB2, NGEF, NHERF1, NHLRC4, NINJ1, NLGN1, NLRP2, NOL3, NOP53, NOX1, NOX5, NPY5R, NR2F1, NRP1, NTNG1, NTRK3, NUSAP1, OOEP, OR11H7, OR1S2, OR2AE1, OR2B11, OR2G6, OR2M7, OR3A2, OR4N4, OR4P4, OR4Q3, OR51T1, OR5T3, OR8D2, OVOL2, OXCT2, PAK1, PAK3, PAK6, PARL, PARN, PARP11, PAX2, PAXIP1, PCDH8, PCDH9, PCID2, PDGFB, PDGFD, PGAM1, PHLPP1, PIGQ, PIK3CG, PKD1, PLA2G1B, PLAU, PLCG2, PLCL2, PMPCA, POT1, POU4F2, PPARA, PPAT, PPBP, PPM1D, PPP1CA, PPP1CC, PPP1R3A, PPP4R1, PRKACA, PRKD2, PRKDC, PRLH, PSAP, PSMB8, PSMC4, PSMF1, PTPN11, PTPRN, PYCARD, RAB15, RAB33B, RAB3D, RAB5A, RABGEF1, RARRES2, RBM15, RBMX, RBP4, RBPJ, RBX1, RFLNB, RGCC, RHEB, RHOC, RIPK2, RMND1, RNASE6, RNFT1, ROBO2, ROCK2, RPA2, RPF2, RPH3A, RPL13A, RPL22, RPS15A, RPS6KA2, RPS6KB1, RPSA, RTN4, RTN4R, SAR1A, SCARB1, SCO1, SCYL2, SDC4, SEMA3D, SEMA4C, SEMA5A, SENP2, SERPINA2, SERPING1, SF3B5, SFRP4, SGTA, SHANK3, SIRT2, SKIC8, SLC16A3, SLC17A5, SLC24A3, SLC25A3, SLC30A10, SLC35B3, SLC38A2, SLC44A5, SLC4A2, SLC4A8, SLC6A3, SLC7A5, SMAD5, SMARCD2, SMARCD3, SNAI1, SNRPD2, SNX33, SOCS1, SOCS3, SORT1, SOX4, SP3, SPTA1, SRCIN1, STAT3, STAT6, STING1, STK39, STMP1, STX12, SUMO1, SUN3, SYT1, TAF1, TAF12, TAF15, TAOK1, TBC1D10B, TBK1, TBX3, TDG, TENT4B, TEX15, TFAP2E, TFR2, TGFB1, TGS1, THBD, THEM4, THOC1, THY1, TIPE2, TLE3, TMED4, TMEM135, TMEM150B, TMOD2, TMSB4Y, TNF, TNFAIP3, TNKS, TNN, TOMM22, TPGS1, TPTE2, TRAF5, TREM2, TRIB2, TRIM25, TRIM5, TRIM77, TRIM8, TRPV1, TRPV4, TRPV6, TSC1, TSPAN6, TSSK4, TTC12, TTLL5, TUBA3C, UBA52, UBB, UCHL5, UPB1, UPK1B, USB1, USP22, VAMP7, VDAC1, VEGFD, VPS18, WAPL, WDR11, WDR48, WEE1, WFDC10B, WIPF3, WNT1, WNT5A, XCL1, XDH

Column: mmc5.xlsx-h_all_v2022_1_Hs_symbols-Unnamed_361
Genes (540): ABCD2, ABCG5, ABHD17A, ABHD17B, ABHD5, ABLIM3, ABT1, ACP4, ACTN4, ACVR1, AHCTF1, ALDH1A1, AMDHD2, ANAPC11, ANGPT1, ANKRD1, ANKRD27, ANXA1, APC, APOA4, APOD, APOE, APPL1, AQP11, AREG, ARF1, ARL13A, ARSB, ASAH2, ASPM, ATF4, ATG14, ATL1, ATP1B1, ATP2B1, ATP5PF, ATP6V0A2, ATP6V0D1, ATP6V1B2, AURKB, AXL, BACE1, BANK1, BCL7C, BDKRB2, BIK, BIN1, BTC, BTG2, CACNA1E, CADM1, CADM4, CALM3, CALR, CAPN1, CASP4, CCDC40, CCL1, CCL19, CCL24, CCL7, CD244, CD27, CD34, CD36, CD80, CDC27, CDH1, CDK11B, CDK5R1, CDT1, CFAP97D1, CHMP1B, CLCA2, CLCC1, CLSPN, CNNM4, CNOT11, CPSF4L, CSNK2B, CX3CL1, CXCR4, CYCS, CYFIP2, DBT, DGKE, DIP2A, DMRTC2, DNAAF5, DNAJA1, DOHH, DRC9, DTX1, DUSP11, DYNC1LI1, E2F4, EIF2B4, EIF2S3, EIF4G2, ELOVL2, ELP3, EMP2, ENDOU, ENO1, EPHA2, EPS8L2, EPS8L3, ESAM, ESPL1, ETV5, ETV6, EXOC3L1, EXTL1, F2RL1, F3, FABP1, FAT2, FBXO11, FCGR3A, FCN3, FDX1, FER, FERMT3, FGF10, FGF12, FGF2, FGF8, FGFR1, FGFR2, FGR, FHOD1, FKBP4, FLG, FLNA, FLRT2, FLT3, FLT3LG, FLT4, FMN2, FOLR2, FOS, FOXD2, FOXP3, FOXQ1, FYB1, FZD5, GAL3ST3, GALNT2, GATA2, GCFC2, GCLC, GDF3, GFAP, GFI1, GHRL, GJB2, GNB2, GNG5, GPER1, GPI, GPR137B, GPX1, GRAMD1C, GRHL2, GRIN2A, GSN, GTF2H5, GUCY2D, GUCY2F, H1-4, H2BC4, H2BC5, H4C14, H4C3, HAMP, HCN3, HDHD5, HEATR4, HIPK2, HK3, HLA-B, HMGB2, HMOX1, HNF1B, HNRNPA1, HOOK1, HPN, HS3ST3B1, HSD17B12, HSD17B4, HSD3B2, HSF1, HSP90AA1, HSPA1A, HSPA2, HTR2C, HTR3E, HTR7, ID4, IFI16, IFIT5, IFNA6, IFNG, IGBP1, IGF1, IHH, IKZF3, IL18, IL38, IL6, IL6R, IL6ST, IL7, ILDR2, ILF3, ING1, ING2, INHBA, INHBC, ITCH, ITGA8, ITGB2, ITLN1, JAK2, JUN, KANK1, KAT2B, KBTBD13, KCNA1, KCNA4, KCNB1, KCNC1, KCNH2, KCNK3, KDM1A, KIF11, KIF1B, KIF21A, KIFC1, KIT, KLF4, KLF5, KLRK1, KMO, KNG1, KRT81, KSR1, L3MBTL1, LAMTOR1, LARP1, LCE3A, LCK, LEP, LGALS7B, LIM2, LIMCH1, LIMK2, LMBR1L, LRRC52, LY6G6D, MACROH2A2, MAEL, MAP1S, MAP2K3, MAPK10, MAPKAPK2, MAPRE3, MCCC2, MCPH1, MDM2, MED12, MEIS1, MELTF, MLXIP, MMP11, MMP8, MPEG1, MPV17L, MRC1, MRGPRX1, MRPL44, MRPL46, MSH2, MT3, MTIF2, MTMR1, MTMR6, MTOR, MTURN, MUSK, MYBL2, MYCBP2, MYEF2, MYLK2, NARS1, NBN, NCAM1, NCK2, NCKAP1L, NDUFB8, NEDD4L, NEK11, NELFB, NF2, NFKBIA, NGFR, NKX2-2, NLGN2, NOS1, NPAS4, NR1D1, NR1H4, NR2E1, NR4A3, NR5A2, NRDE2, NRG1, NUBP1, OAS2, OBSL1, OPHN1, OR10AC1, OR10J4, OR11H4, OR1S1, OR2G6, OR4C15, OR4M1, OR51A4, OR5T1, OR8B4, OR8U8, P2RX6, PALM, PARN, PAX6, PCM1, PCSK1N, PDE6G, PDZD11, PGAM2, PHB1, PHC2, PHPT1, PIAS4, PKD1, PKD2, PLA2R1, PLAUR, PLCG1, PLEK, PLIN5, PLOD3, PLXNA4, POF1B, POFUT2, POMC, PPARA, PPARD, PPP1CC, PPP1R3C, PPP3CA, PREP, PRKAA1, PRKACB, PRKAR1A, PRKCA, PRKCD, PRLR, PSEN1, PSMB11, PSMC5, PSMF1, PTPN3, PTTG1, PTTG1IP, PURA, RAB11FIP4, RAB13, RAB14, RAB34, RAB7B, RAD9A, RASGRP3, RASSF3, RB1, RB1CC1, RBM24, RBMS3, RDX, RELA, REST, RFC2, RGCC, RGS6, RHO, RHOD, RIT2, RNASEL, RNF149, ROCK1, ROCK2, RPA3, RPH3A, RPH3AL, RPRD2, RPS3, RPS6KA3, RPS6KA5, RRH, RUFY3, S100A6, SAP30BP, SASH3, SCMH1, SCPEP1, SDHAF3, SEC14L1, SEMA3F, SERPINA3, SERPINA6, SESN2, SFN, SH3BGRL, SH3GL1, SIN3A, SLC12A5, SLC22A14, SLC25A4, SLC2A1, SLC30A1, SLC38A1, SLC39A3, SLC5A1, SLC6A4, SLC9A1, SLC9A9, SLIRP, SLITRK3, SMAD6, SMARCD3, SMARCE1, SMG9, SMPD3, SMURF1, SNCA, SORBS2, SOX1, SOX12, SPAG16, SPAG9, SPI1, SPTLC2, SRC, SRCIN1, STARD13, STEAP3, STEAP4, STIL, STK24, STX1A, SULT1B1, SUN2, SYCP3, SYK, SYNDIG1, SYT4, TAB3, TACO1, TBC1D24, TEAD3, TENM3, TERF1, TEX14, TFRC, TGM2, TH, THY1, TIAM1, TLE4, TLR2, TLR3, TNF, TNFAIP6, TNFAIP8, TNMD, TNNC2, TNXB, TOMM70, TOR1A, TOX3, TPH1, TPM1, TPM4, TRAF6, TRAF7, TRAPPC1, TRAPPC13, TRDMT1, TREML1, TRIM26, TRIM39, TRIM41, TRIM54, TRPM2, TUBB2A, TUT7, TXN, UBR2, UCP2, UMOD, UNC119, UNC13A, UNC93B1, UTS2R, UTY, VAC14, VAMP8, VAPB, VASP, VPS28, VPS53, VRK3, WDFY3, WDR19, WDR48, WNT1, WNT10B, WNT11, WNT16, WNT2, XIAP, XRCC6, YWHAB, ZFP36, ZFYVE19, ZFYVE28, ZNF304, ZPR1, ZSCAN2

Column: mmc5.xlsx-h_all_v2022_1_Hs_symbols-Unnamed_362
Genes (527): ABCG8, ABHD17B, ABITRAM, ABL1, ACOX1, ACSM5, ACTL6B, ACTR1A, ACTR2, ADAM17, ADAP2, ADCY3, ADCY4, ADGRG3, AGO4, AICDA, AKAP1, AKR1B15, ALDH1A2, ALDOA, ALS2, ANG, ANKRD27, ANKS1A, ANXA2, ANXA6, APOA1, APOB, APOBEC3G, APOD, APOE, APP, AREG, ARG1, ARHGAP31, ARHGEF10, ARHGEF2, ARL5B, ASAP1, ATAD5, ATIC, ATP1B1, ATP6V0C, ATP6V1A, AXL, BAG2, BCL7B, BIN1, BIRC2, BLK, BLOC1S3, BMP6, BRD7, C4BPB, CACNA1F, CACNG1, CADM1, CALCB, CALR, CANX, CAPN3, CARD11, CASQ1, CAV1, CCL25, CCL3, CCL8, CCNB1, CD22, CD28, CD36, CD83, CDC14B, CDC25C, CDC42, CDC42EP5, CEP290, CFAP20, CKMT1A, CLDN20, CLEC4G, CLOCK, CLTC, CNNM3, CNOT2, CNOT7, COQ3, CORO1B, CORO7, CRBN, CREB3L1, CRIM1, CTBP2, CUL3, CUX2, CXCL12, CXCL8, CYP19A1, DALRD3, DCDC1, DCTN1, DENND3, DENR, DGKD, DHX38, DKK4, DLL4, DOCK8, DRC7, DYRK1A, DYRK3, E2F5, ECE1, EGFL7, EIF2B3, EIF2S2, EIF3E, EIF5, ELP4, EMX1, EP400, ERC1, ERI1, ERO1A, ETV6, EVX1, EXD2, EXTL2, F10, FABP1, FAM86B1, FANCA, FAS, FBXW4, FCAR, FCN1, FES, FGF10, FGF13, FGF9, FGFR1, FGFR3, FGFR4, FIGNL1, FKBP1A, FKBP4, FLNA, FLOT2, FLRT1, FLRT3, FLT4, FMR1, FNDC1, FOXA1, FOXA2, FOXC2, FOXJ3, FOXS1, FRRS1L, FSCN1, FYN, FZD2, GAB1, GAL, GALNT3, GALR2, GAS2L3, GATA3, GFI1, GH1, GJB3, GLB1, GLI1, GLRA1, GM2A, GOLGA4, GP1BA, GPER1, GPI, GPLD1, GPR137, GPR137B, GPR15, GPRC5A, GPX4, GRHL3, GRIN2B, GTF2H2, H1-5, H2BC21, H2BC3, H4C8, HDAC1, HIPK2, HLA-C, HLA-G, HMGCR, HNRNPA2B1, HRG, HS3ST3A1, HS6ST2, HSF2, HSP90AA1, HSP90AB1, HSPA1L, HSPA4, HSPA5, HTR6, HYAL2, IDH1, IFNA1, IFNA7, IFT122, IFT57, IGF2, IK, IL21, IL27RA, IL4I1, IL6ST, IL7, IL7R, ING1, INHBA, INHBB, INS, INSIG1, IRX3, ITFG2, ITGB3, ITLN2, IZUMO1, JAZF1, JUNB, KANK1, KAT2B, KCNA2, KCNC1, KCNC2, KCNE1, KCNE2, KCNJ1, KCNMB1, KCNT1, KDM1A, KDM6B, KEAP1, KIAA0319, KIF16B, KIF18A, KIF25, KIFC1, KLF4, KLK15, KNTC1, KRAS, KRT1, KRT82, KYAT3, LAMA2, LAMP5, LAPTM5, LATS1, LCE3B, LDHC, LDHD, LDLRAD4, LDLRAP1, LFNG, LGALS1, LHX2, LIMK1, LLGL1, LONP2, LOX, LRRTM2, MAP3K13, MAP3K3, MAPK13, MAPK15, MAPKBP1, MARVELD3, MCOLN3, MECR, MED1, MED25, MEF2C, MGA, MGMT, MICAL1, MINPP1, MMP12, MMP9, MMRN1, MRPS21, MSH3, MTM1, MTMR7, MYC, MYLIP, MYO18B, NARS1, NBN, NCAM2, NCK1, NDEL1, NDN, NDUFB9, NDUFS7, NEUROG3, NFATC1, NGEF, NIN, NLGN1, NLRP1, NME1, NOD2, NOL11, NOL6, NOTCH1, NPFFR1, NPTN, NRG1, NRIP2, NTSR1, NUDT4B, NUP58, ONECUT2, OR10AC1, OR10Q1, OR2A25, OR4A15, OR4D10, OR51A2, OR8B8, OR8K1, OR8U9, OR9G4, OSBP, P2RY12, P4HTM, PAIP2, PANK3, PARVA, PCBP2, PDE6H, PDGFB, PGD, PIK3CB, PIKFYVE, PIP4K2B, PKD2, PKDCC, PKIB, PLA2G10, PLA2R1, PLCG2, PLD1, PLG, PLOD3, PLSCR3, PLTP, PPARG, PPP1R3D, PRDX5, PRKAA1, PRNP, PSEN1, PSMB7, PSMC6, PTCD3, PTCH1, PTK2B, PTPN6, PTTG1, PURB, PYCARD, QTRT2, RAB3GAP1, RAB6B, RAB8B, RABL6, RAC1, RAD17, RALGDS, RAP2C, RBM4, RBMX, RDX, REST, RFC3, RFX3, RHBDF2, RHOH, RHPN2, RIT1, RNASEK, RNF112, RNF175, RNF227, RPL26, RPL30, RPS19, RPS6, RPS6KB2, RRAGC, RRP8, RTN4, RTTN, RXRA, SAMM50, SARM1, SAV1, SCARF1, SCRIB, SDC1, SDCBP, SEC31A, SEMA4A, SERPINA4, SETD2, SETDB2, SH3KBP1, SHANK1, SHLD2, SIX1, SLC22A13, SLC26A5, SLC29A1, SLC2A8, SLC30A1, SLC30A10, SLC35H1, SLC6A5, SLC6A9, SLCO5A1, SLIT1, SMAD7, SMARCE1, SNAPIN, SNRPB, SNX13, SORL1, SP3, SPG11, SPHK2, SRF, SRSF4, ST8SIA4, STAT1, STAT2, STAT5B, STBD1, STX3, STX7, STXBP5L, SUN2, SYT5, TAF9, TAOK2, TAS2R39, TBX5, TESC, TEX12, TFAP2B, TFB2M, TFDP1, TGFBR2, THBD, THBS2, TIAM1, TLK1, TLR3, TMBIM6, TMEM150C, TMF1, TNF, TNFAIP3, TNFRSF1A, TNIK, TNRC6A, TPH1, TPSAB1, TRAK1, TRIM2, TRIM27, TRIM32, TRIM46, TRIO, TRMT6, TRPV4, TSG101, TTLL6, TUBA8, TUBG1, TUT7, TWF1, TWIST1, TYMS, UBE3A, UBR4, UFL1, UGT1A1, UPK2, USP15, USP47, VAPA, VCP, VEGFA, VIL1, VPS35, WNK4, WNT3, XBP1, XCL1, XPC, ZCWPW1, ZDHHC2, ZDHHC3, ZDHHC7, ZEB1, ZFP91, ZIC1, ZMYND10, ZNF385A, ZNF703, ZWILCH

Column: mmc5.xlsx-h_all_v2022_1_Hs_symbols-Unnamed_363
Genes (533): AAK1, ABI3, ACTA2, ADA2, ADNP, AGO2, AGO3, AKIRIN1, ALDOA, ANAPC1, ANGEL2, ANXA1, APCS, APOB, AQP1, AQP11, AR, ARF3, ARG2, ARHGAP35, ARHGEF2, ARPC5L, ASMTL, ASPM, ATF4, ATG9B, ATM, ATP1B2, ATP2B4, ATP6V0C, ATP6V0D2, ATP6V1C1, ATP6V1H, ATXN3, AVP, BAK1, BARD1, BCL6, BCO1, BIRC3, BNIP3, BOD1L1, BOLA2, BRCA2, BRI3, BRSK1, BTK, C1QTNF12, C3AR1, CACNA1F, CACNA1S, CALHM6, CAMTA1, CARMIL1, CASP4, CASP8, CAV1, CAV2, CCDC88A, CCKAR, CCL11, CCL5, CCN3, CCNB1, CCP110, CD14, CD27, CD34, CD40, CD44, CD80, CDC40, CDK5R1, CDKL3, CEACAM1, CENPK, CENPO, CEP170B, CEP85L, CHD7, CHMP1A, CHMP4A, CHMP4C, CHMP5, CLASP1, CLDN11, CLDN14, CLOCK, CLSTN1, CNNM1, CNOT3, CRTAM, CSDE1, CTNNA3, CX3CL1, CXCL6, CYFIP1, CYP4F2, DAGLB, DARS2, DCDC2C, DDI2, DGKI, DICER1, DIS3, DIXDC1, DOCK8, DPM1, DPY19L2, DYTN, E2F1, E2F6, ECM1, EEA1, EIF2B2, EIF5A, ELOVL3, EN1, EP300, EPHA2, EPN2, EPN3, EXOSC3, EXOSC7, EXTL3, EZH1, EZR, FANCC, FAP, FASTKD5, FBXW11, FCER1A, FCGR2A, FCHSD2, FCSK, FFAR3, FGD1, FGF1, FGF10, FGFR2, FGFR3, FGFR4, FGR, FIGN, FIS1, FKBP1B, FKBP5, FKBP8, FLRT3, FOXA2, FOXB1, FOXF1, FOXK1, FOXO1, FUS, GABPA, GALNT1, GATA4, GATAD2B, GFRA1, GFRA4, GGT1, GH2, GIT1, GLI2, GLIS2, GLP2R, GLRA2, GNAI2, GNB3, GP1BB, GPR17, GPR4, GPRASP3, GRM5, GSDMA, GTPBP4, H1-6, H2AC25, H2BC11, H3-3A, H4C2, H4C8, H6PD, HAS2, HAUS8, HBP1, HDAC10, HDAC2, HDGFL2, HECW1, HIF1A, HLA-DPA1, HMGA2, HMGB1, HMGCS1, HNRNPAB, HOATZ, HSP90AA1, HSP90B1, HSPA2, HSPA8, HSPD1, HSPG2, HTR1B, IAPP, ICOSLG, IFNA2, IFNA8, IFNE, IFT122, IGF1, IGFBP5, IL10, IL10RA, IL1A, IL1B, IL33, IL7, IL7R, IL9, ING2, INPP5E, INPP5F, INPP5K, INS, INSIG2, INSR, IPO4, IREB2, ITGB1, ITGB1BP1, ITGB6, JADE1, JUP, KBTBD8, KCNA3, KCNB1, KCNC2, KCNC3, KCNJ2, KCNN4, KCTD17, KIF11, KIF25, KIF26B, KLF4, KLK9, KRI1, KRT16, KRT83, LACTB2, LAPTM5, LCE3C, LGALS1, LGALS3, LIMK2, LIN28A, LLGL2, LMNA, LONP2, LOXL1, LYZL6, LZTS2, MADCAM1, MAFB, MAP2K1, MAP3K5, MAP3K7, MAPK15, MAPK8IP3, MBD3, MCIDAS, MECOM, MEOX2, METTL3, MICALL2, MKKS, MMP12, MMP13, MPC2, MRPL50, MSH4, MSR1, MTM1, MTMR4, MYADM, MYC, MYH10, MYH3, MYO15A, MYO1G, MYOCD, MZT1, NCDN, NDUFB1, NDUFB10, NEDD9, NEIL3, NEURL1, NFATC2, NLRX1, NME2, NOG, NOTCH2, NR2E1, NR4A3, NSD2, NSMF, NSUN5, NUAK1, OR10A4, OR13J1, OR2A25, OR4A16, OR5B17, OR5M9, OR8G1, OR8J2, OR9G9, OSBP2, OTUD5, OXSM, P2RX4, PARM1, PBX4, PCOLCE, PCSK1, PCSK9, PDGFA, PDGFRB, PDIA4, PGK1, PID1, PIK3CD, PILRB, PIP4K2B, PLA2G10, PLA2G1B, PLA2G6, PLEC, PLEKHG4, PNPLA2, PPARA, PPARD, PPEF2, PPIA, PPIB, PPM1F, PPP1R3A, PRKAA1, PRKAA2, PRKAR1B, PRKCD, PRKCI, PRKCZ, PRKX, PRPF19, PRPF31, PSENEN, PSMB10, PSMB2, PSMD2, PTEN, PTGER4, PTK2B, PTN, PTPN11, PTPRQ, PYCARD, RAB14, RAB15, RAB35, RAB3GAP1, RAB6C, RABL3, RAD21, RALGPS1, RBM39, RBM4, RBP1, RBPJ, RC3H2, REEP2, RERE, RET, RFC4, RGN, RGS10, RGS2, RHBDF1, RHOA, RHOU, RIT2, RNF113A, RNF123, RNF14, RNF149, RNF180, ROBO3, RPL3L, RPL41, RPS6KB1, RPTOR, RREB1, S100A11, S1PR1, SAMD4A, SCAMP1, SDC4, SDHAF1, SEMA3B, SENP6, SERPINA5, SERPINH1, SFRP1, SFXN1, SHANK1, SHTN1, SIRT2, SKI, SKP1, SLC10A3, SLC25A12, SLC2A1, SLC35D1, SLC44A5, SLC4A7, SLC5A5, SLC5A6, SLC6A11, SLC6A4, SLC7A1, SLIT3, SLMAP, SMAD3, SMAD9, SNX10, SOBP, SOX2, SPATA6L, SPDYE14, SPI1, SPIRE1, SPRED2, SPRY4, SRCIN1, SRSF5, SSTR2, ST8SIA3, STAT2, STAT6, STC1, STIL, STIM2, STING1, STX4, SYCN, SYS1, SYT3, TACR2, TAF9B, TAS2R40, TBK1, TCF21, TCF4, TCHP, TEX11, TFEC, TFPT, TFRC, TGFB1I1, TGFBR3, THADA, THOC1, THOC5, TIA1, TIGAR, TIMP1, TLR4, TMEM131L, TMEM35A, TMF1, TNFAIP3, TNFAIP6, TNFRSF1B, TNFSF4, TNR, TNRC6B, TP53BP1, TPCN1, TPM4, TPX2, TRAK1, TRIAP1, TRIM2, TRIM39, TRIM56, TRIM61, TRPV1, TSC2, TSPO, TTC12, TTLL5, TTN, TXK, TYR, UBE2S, UBQLN4, UCN, UFL1, UNC5CL, UNC5D, UPK3A, USP24, USP28, VAMP3, VAV2, VPS41, WDPCP, WDR62, WDR81, WDTC1, WNT5A, WWTR1, XRCC3, YRDC, YTHDF3, YWHAE, YWHAG, ZBTB7B, ZC3H8, ZNF684

Column: mmc5.xlsx-h_all_v2022_1_Hs_symbols-Unnamed_364
Genes (532): AASDHPPT, ABCD2, ABCG1, ABCG5, ABHD17B, ABHD17C, ABI2, ABO, ACAD11, ACADVL, ACBD4, ACP3, ACSF3, ACSL1, ACSL3, ACTL9, ADAP2, ADCK1, ADIPOQ, ADM, ADRA2A, AGO4, AGTR1, AHDC1, AKT3, ALDH1A1, ALK, AMBP, ANAPC2, ANGPT4, ANXA3, AP3B1, APOB, APOE, APOL2, APP, ARC, AREG, ARHGAP17, ARHGAP39, ARID1B, ARL6, ARPC5L, ARRB2, ASTL, ASTN2, ATL1, ATP10A, ATP11C, ATP1B3, ATP5IF1, ATP6V1E1, ATP6V1G1, ATP7A, AURKA, AVPR1A, AVPR1B, BABAM1, BAG5, BAX, BBS1, BBS7, BCL7C, BMP2, BMPR2, BNC2, BNIP3L, BOK, BRSK1, BTG2, C1QBP, C2CD4B, CA2, CACNA2D1, CARTPT, CASP1, CASP5, CAV2, CAV3, CCDC40, CCDC66, CCL13, CCL2, CCL7, CCNA2, CCR2, CD274, CD40LG, CD86, CDC42EP4, CDK16, CEP72, CFAP69, CFI, CHD7, CHMP3, CHRM4, CHSY1, CIMIP2B, CIP2A, CLIC5, CNIH2, CNOT1, CNOT4, COA8, CPLX3, CPNE5, CRBN, CXCL11, CXCR2, CYBRD1, DBR1, DDX27, DEFA1B, DEPDC1B, DERL3, DESI1, DHX30, DHX57, DICER1, DKK1, DNAJA1, DPM2, DRGX, DYNC1I1, DYNC2I1, DYNLT4, DYRK1B, DYRK2, E2F2, E4F1, EED, EFNA1, EIF2B5, EIF4ENIF1, ELAVL2, EMC6, EPAS1, EPDR1, EPX, ERGIC3, ETS1, EVX1, EZH2, FASLG, FCN2, FCSK, FERD3L, FERMT1, FERRY3, FGA, FGD2, FGF13, FGF2, FGFR2, FGFR4, FGR, FKBP4, FLNA, FLRT2, FLRT3, FN1, FOXE1, FOXF1, FOXO1, FOXO3, FPR1, FSCB, FSIP2, FUT7, FZD5, GATA6, GATC, GEMIN5, GFRA3, GGA3, GHR, GLI3, GLRB, GNAQ, GP5, GPD1L, GPI, GPR18, GPSM2, GPSM3, GPX1, GRID2IP, GSK3A, GUCY2D, H2AX, H3-3B, H4C5, HAMP, HAS2, HAUS2, HCN3, HECW2, HERC5, HLA-B, HLA-E, HLX, HMGCS2, HNRNPC, HNRNPU, HPX, HSD17B12, HSD17B6, HSP90AB1, HSPA5, HSPA9, HSPG2, HTR2A, HTR3B, HYAL1, ICAM1, ID1, IDI2, IFNA10, IFNA4, IFT54, IKZF3, IL10, IL12A, IL1B, IL33, IL4, IL7R, IL9, ING1, INHA, INSR, INSRR, ITGA2, JUP, KAT8, KCNA4, KCNAB1, KCNC1, KCNC3, KCNC4, KCNH8, KCNJ3, KCNQ1, KCNRG, KIF1B, KIF22, KIF3B, KLF4, KRT18, L3MBTL1, LARP1, LATS1, LENEP, LETMD1, LGALS12, LGALS3, LGALS9, LGALS9C, LLGL1, LMNB1, LOXL2, LOXL3, LRTM1, LTBP1, MAD1L1, MAFA, MAP1B, MAP2K2, MAPK13, MAPK15, MARK2, MCUR1, MED1, MEIS3, METTL13, METTL3, MFGE8, MKKS, MLST8, MMP14, MMP28, MNDA, MRPS14, MRPS25, MRTO4, MS4A2, MSH2, MSH5, MUSTN1, MVD, MYH14, MYH6, MYH9, MYLIP, MYO19, MYPN, NASP, NCAPG, NCBP1, NDUFA13, NDUFB11, NDUFC1, NDUFS3, NEDD4, NEFH, NELFA, NEUROD2, NFATC3, NINL, NKX2-1, NLGN4Y, NLRP14, NME3, NOD2, NOG, NOL9, NOTCH3, NPHS1, NSL1, NSMCE3, NUMBL, NUP155, ODAD4, OR10G4, OR13G1, OR13J1, OR2S2, OR2T2, OR4C16, OR4D2, OR52K2, OR5B21, OR5M10, OTOGL, OTUB1, OXSR1, OXT, P2RX2, PA2G4, PAFAH1B1, PCDH8, PCSK7, PDE8A, PDGFB, PDX1, PFKFB1, PGK2, PHF5A, PIGA, PIK3CG, PINK1, PITX3, PIWIL2, PLA2G6, PLCH2, PLEC, PLP2, PLPP7, PLXNA2, PPARD, PPM1F, PPP1R3C, PPP2CA, PRKAA2, PRKACA, PRKAG1, PRKCD, PRKCE, PRKD2, PRKDC, PSMB10, PSMB2, PTK2, PTPRC, PYCARD, RAB18, RAB8A, RACGAP1, RAD51, RAPGEF2, RB1, RBM20, RBM34, REG1A, RET, RFC5, RGPD8, RGS2, RHOC, RINT1, RNF103, RNF212, RNF8, ROBO1, ROCK1, RPGRIP1L, RPL23, RPS2, RPS28, RRM1, RUNX3, RYK, S100B, SAA1, SACK1B, SACM1L, SAXO2, SBNO2, SCIMP, SCN1A, SCO2, SCP2, SDCBP, SELENOI, SERBP1, SERPINA6, SERPINB7, SETD6, SFRP2, SFXN5, SHH, SHQ1, SIN3A, SIRT1, SLC22A13, SLC24A2, SLC25A31, SLC27A1, SLC27A6, SLC30A2, SLC44A4, SLC6A1, SLC6A12, SLC8A1, SMAD2, SMAD4, SMG6, SMN1, SMTN, SMURF1, SNX7, SOX4, SOX8, SPN, SPRY4, SRGAP1, SRGAP2, SRSF6, SSH2, ST3GAL3, ST8SIA2, STAT3, STAU2, STX4, STX5, STX7, SVIP, TACR1, TADA2B, TAP2, TAPT1, TAS2R41, TBC1D4, TBK1, TBX3, TCL1A, TEAD1, TEC, TGFA, THBD, THY1, TICAM2, TIGAR, TIMM10B, TLX2, TMEM107, TMSB10, TMSB4X, TNF, TNFAIP6, TNFRSF1A, TNFRSF4, TNIK, TNNC1, TNR, TOGARAM1, TPGS2, TRAF6, TRAK1, TRAPPC4, TRARG1, TRIM32, TRIM39, TRIM68, TRIM75, TRPM2, TRPM4, TRPV2, TSG101, TUBB6, TUBB8, TYRO3, TYROBP, TYW1, UBE2D4, UBE3A, UCP1, UNC5B, UQCRQ, USH2A, USP10, USP17L2, USP22, UVSSA, VEGFD, VPS4B, WAS, WASHC5, WDR76, WNT3A, WNT6, WNT7A, XRCC6, YARS2, YTHDF2, YWHAG, ZBTB1, ZC3H15, ZNF207, ZNF285, ZNF683

Column: mmc5.xlsx-h_all_v2022_1_Hs_symbols-Unnamed_365
Genes (524): ABCD2, ABCG1, ABCG2, ACAD9, ACOD1, ACP4, ACTB, ADGRL3, ADNP, AGAP5, AHNAK, AKNA, AKR1C3, ALDH2, ALKBH7, ALOX5AP, ANG, ANK2, AP4M1, APC, APLP1, APOB, AQP1, AQP9, AR, ARF4, ARMCX3, ASIC2, ATF5, ATF6, ATF7IP, ATG3, ATOH8, ATP11B, ATP13A4, ATP2A2, ATP7A, ATP8B2, AXL, BACE2, BAX, BAZ1B, BBS1, BBS2, BBS7, BCL10, BCL7B, BCL9L, BDNF, BMP7, BMP8A, BOD1L2, BOK, BORCS8, BRD7, BTBD18, BTG2, BTK, C1QC, C1QTNF12, C6orf89, CACHD1, CACNA1D, CACNB1, CACNB4, CALCR, CAPG, CAPN1, CAPNS1, CARD10, CARD8, CASP9, CASQ1, CAV1, CBY1, CCDC87, CCL14, CCL5, CCL8, CCNA1, CCT5, CD200, CD28, CD33, CD3E, CD44, CD63, CD93, CDC20, CDCA8, CDH23, CDK17, CDK4, CDK5R2, CECR2, CELA2A, CHD5, CHMP1B, CHMP3, CIDEC, CIMIP2A, CKMT1B, CLEC4D, CLIP2, CLMN, CNEP1R1, CNTNAP1, COBL, COL14A1, CRACD, CRIPT, CRLF2, CRLS1, CRTAM, CRYL1, CSNK1D, CTC1, CXCL5, CXCL8, CYFIP2, CYP26B1, CYP4Z1, DBNDD1, DBR1, DCP1A, DDA1, DDX60L, DEFB124, DENND4C, DGKZ, DISC1, DLGAP4, DOC2A, DOLK, DPY19L2, DRG1, DSCAML1, DUOX1, E2F3, ECT2, EFNA3, EGFR, EIF6, ELAVL1, EMILIN2, EPHA4, ERC1, ESYT3, EZH2, FANCA, FANCM, FBXL22, FBXO7, FCER1G, FEZF1, FGB, FGF22, FGF3, FGFR1, FGFR4, FGR, FKBP1A, FLCN, FLG, FLRT2, FMR1, FN1, FOXD3, FOXJ1, FOXL2, FOXO4, FPR2, FUT8, FXYD1, GABPA, GABRQ, GBP7, GCH1, GGTA1, GHRHR, GID4, GJB5, GLRX, GLRX2, GP9, GPD1, GPR19, GPR37L1, GPRASP3, GPSM2, GPT, GRAMD1C, GRM5, GSK3A, GSK3B, GXYLT1, H1-1, H4C13, HADHB, HAND1, HAO2, HARS1, HCK, HECW1, HIF1A, HIRA, HLA-A, HLA-F, HMGN1, HNF1A, HNRNPD, HOXA5, HRG, HSP90AA1, HSPA2, HTR2B, HTR3A, HTT, ID3, IFI16, IFIH1, IFNA13, IFNA5, IFNL1, IFT57, IL10, IL10RA, IL11RA, IL12B, IL2, IL4, IL6, INHBA, INPP4B, INS, INTS10, IRAK1, IRF3, ITGAV, ITPR1, KAT8, KCNA5, KCNC2, KCNC4, KCND1, KCNJ3, KCNJ4, KCNQ1, KDM4D, KDM5B, KIF18A, KIF2B, KIF5B, KRT84, KRTAP5-9, LAMP1, LAMP5, LCK, LGALS13, LGALS9, LIMK1, LIN28A, LIN7C, LONP1, LPIN1, LPIN2, LPO, LRRC4C, LRRC51, LRTM2, LTK, MAF, MAP2K3, MAP3K21, MAPK1, MAPK15, MAPT, MAST1, MEN1, MESP1, MFAP5, MFF, MLKL, MMP15, MMP9, MOAP1, MOB2, MPV17L2, MSRB2, MSX1, MT-ATP6, MTA3, MVK, MYCBP2, MYH7, MYLK3, MYO18A, MYO1E, MYT1L, NAPEPLD, NBN, NBR1, NCAPG2, NCBP2, NCK1, NCMAP, NDRG4, NDUFC2, NDUFS4, NEDD4L, NEDD9, NELL1, NFATC4, NFKBID, NHERF1, NHLRC1, NKX3-2, NLGN1, NLRP10, NLRP12, NLRP14, NME4, NOA1, NOC2L, NOS1, NOX4, NPC2, NPR1, NR3C1, NUDT1, NUDT2, NUP205, OASL, OBSL1, OPRD1, OR13C2, OR1D4, OR2T5, OR4C11, OR4Q3, OR5A2, OR5M1, OR5M10, OR6C6, OSCAR, OTUD7B, OXTR, P2RX2, PADI6, PARP9, PCF11, PCGF2, PDE4B, PGAM2, PGM1, PGM2, PID1, PIF1, PIGC, PKD1, PKP2, PLA2G1B, PLCE1, PLEKHO1, PLK1, PLOD3, PLVAP, PLXNA1, POT1, PPARG, PPEF1, PPID, PPIP5K1, PPP1R3D, PPP2R1A, PPT1, PRKAR1A, PRKCQ, PRKD1, PRM1, PSMD10, PSMD4, PTCD2, PTK2B, PUM2, QRSL1, RAB14, RAB3D, RAB7A, RAD51C, RANBP3L, RBP4, REG1B, RHOH, RIC8A, RIGI, RLN1, RNF175, RNF185, RNF6, RNH1, RNMT, ROCK1, ROCK2, RPL5, RPS6KB1, RPS6KB2, RRM2, RTKN2, RUNX2, S1PR5, SAC3D1, SAMD4A, SAP130, SARM1, SCARA3, SCIN, SCN1B, SEC13, SEMA3E, SEPTIN14, SERPINA7, SHANK2, SHC1, SHH, SHISA7, SIN3A, SIRT1, SIRT7, SLC25A5, SLC30A3, SLC3A1, SLC41A1, SLC4A9, SLC6A13, SLC6A6, SLC8B1, SLC9C1, SLIT2, SMAP1, SMARCA2, SMN2, SMURF2, SNCA, SNX6, SOCS5, SOX12, SOX8, SPDYE10, SPEF2, SPG11, SPTBN4, SRF, SRPX2, SRSF6, SRSF7, SS18L2, STAP1, STAT4, STXBP1, SYPL2, TACO1, TAS2R43, TASP1, TBC1D14, TBX3, TBXT, TEAD4, TEX101, TGFB2, THBS1, TIAM1, TIMM8B, TLE1, TMBIM4, TMEM100, TMEM119, TMEM186, TMOD3, TNF, TNFRSF1B, TNFSF8, TNKS, TNNI1, TP53, TPPP3, TRIB2, TRPC5, TUBB2B, TUFT1, U2AF1, UBAP1, UBE2D3, UBR2, UCP2, UFSP2, UNC119B, URI1, USF1, USH1G, USP26, USP6NL, UTP4, VAMP1, VAPA, VCAM1, VEGFC, VMP1, VPS35, WDR1, WDR83OS, WFDC10B, WIPF1, WNT7A, XRN2, YBX1, YJEFN3, YPEL5, YWHAE, ZC3HAV1, ZFPM2, ZHX2, ZNF385A, ZNF423

Column: mmc5.xlsx-h_all_v2022_1_Hs_symbols-Unnamed_366
Genes (523): ABCA2, ABCB11, ABCC1, ABL2, ACACB, ACHE, ACKR3, ACLY, ACP6, ACTR8, ACVR1, ACVRL1, ADTRP, AGTR2, ALDH1A3, ALS2CL, AMBP, AMIGO1, ANO3, ANO8, ANXA3, APOA1, ARHGAP24, ARHGEF12, ARHGEF2, ARL2, ARL6IP1, ARRB1, ASB1, ASTN2, ATG14, ATM, ATOH1, ATP13A2, ATP8A2, AVP, AVPR1A, AVPR2, B2M, BAD, BAMBI, BBS1, BBS2, BBS4, BCL6B, BCR, BEST4, BFAR, BIRC2, BMP10, BMP4, BMP7, BPTF, BRAF, BRINP2, BST1, BTBD8, C4BPA, CAB39L, CACNB2, CACNG5, CALM1, CAPG, CAPN2, CAPZA1, CARD10, CASQ2, CATSPERQ, CCAR1, CCDC22, CCL11, CCL15, CCL19, CCL2, CCL5, CCNB1, CD36, CD70, CD80, CD99L2, CDC50A, CDH1, CDK10, CDK18, CDK5RAP2, CEACAM3, CEP131, CEP55, CHMP6, CHRD, CKMT1A, CLASP2, CLCC1, CLEC4D, CNDP2, CNTN6, COG7, CORO1C, CPEB3, CPSF3, CRADD, CXCL10, CXCR1, CXCR3, CYP1B1, CYP4F3, DBF4B, DCXR, DDX19A, DDX47, DEF6, DGKZ, DHTKD1, DKK1, DNAJB1, DNAJC6, DND1, DOCK1, DPYSL5, DYNC2I1, DYNLRB2, E2F4, ECHDC3, EDN1, EEF2K, EFCAB9, EGF, EIF2AK3, EIF3A, EIF4A1, ELAC2, ELAVL3, EMP2, ENG, EP400, EPHB1, EXO1, EZR, F8A2, FABP3, FANCC, FAR1, FARSA, FCER2, FER, FFAR4, FGD1, FGF13, FGF4, FGF9, FGFR3, FGFR4, FHL2, FHOD3, FKBP1B, FKTN, FLRT1, FOXB1, FOXL2, FOXM1, FOXO1, FOXO3, FOXR1, FSCN1, FXYD1, FXYD3, GABBR1, GAS2, GFM2, GGT7, GHSR, GNA12, GNAT3, GNB2, GNPAT, GPLD1, GPM6A, GPR20, GPS2, GPX1, GRB2, GRSF1, GSK3A, GSK3B, GSN, H4C14, HAND2, HDAC1, HDAC2, HEMK2, HERC3, HEXA, HGF, HID1, HIRA, HLA-G, HLX, HMSD, HMX2, HNF1A, HNRNPF, HOMER3, HOXA7, HPS3, HRAS, HSPA4L, HSPA5, HTR2C, HYAL3, ICOSLG, IFI35, IFNA14, IFNA21, IFNA6, IFT52, IFT56, IGF1, IGSF3, IL10, IL11, IL12A, IL12RB1, IL1A, IL27RA, IL2RB, IL6, INPP5F, INSIG1, IRF2BP2, IRS1, ITGA4, ITGA6, ITGA8, ITPR2, JUNB, KCNA6, KCNC3, KCND1, KCND2, KCNJ5, KCNQ3, KDM1A, KDR, KHK, KIF14, KIF2B, KIRREL3, KISS1, KL, KNSTRN, KRT1, KRT36, KRT85, L1CAM, LAG3, LAX1, LBP, LEP, LGALS14, LIG4, LIMK2, LIN7C, LORICRIN, LOXL4, LRP1, LRRC8A, LUC7L2, LYN, MAFG, MAP2K4, MAP2K5, MAP4K4, MAPK3, MAPRE3, MARS1, MBD2, MBD5, MDM2, MESP1, METTL15, METTL16, MIA3, MLXIPL, MMP14, MMP16, MMP2, MNS1, MRM2, MRM3, MT-ATP8, MTF2, MTIF2, MTOR, MVB12A, MYADM, MYH11, MYO18A, MYO6, NABP2, NCAPG, NDFIP1, NDUFS1, NELL2, NFE2L2, NNMT, NOB1, NOD2, NOS2, NOTCH1, NR6A1, NRAP, NRXN1, NTRK1, NUCLEOLIN, NUDT1, NUDT11, NUP62, ODF2, OFD1, OPRK1, OR10A3, OR13C2, OR14I1, OR1L6, OR2B3, OR2B8, OR4K3, OR4S2, OR52A1, OR5A1, OR5M1, OR5T2, OR9G1, P2RY12, PAFAH1B1, PAIP2, PAK1, PANX1, PASK, PDGFB, PDGFRA, PDPK1, PDYN, PGD, PGM3, PIGF, PKD2, PLA2R1, PLAGL2, PLCE1, PLXNA2, POLD4, POMT2, PPP3R1, PRDM2, PRDX6, PREPL, PRKAA1, PRKAG3, PRKCD, PRKCZ, PRKDC, PRKG1, PRM2, PRMT1, PRRT1, PRSS27, PRXL2A, PSMB4, PSMB9, PSMF1, PSRC1, PTEN, PTGES2, RAB14, RAB26, RAB29, RAB3GAP1, RAB4A, RAB7B, RACGAP1, RAD51B, RAP1GAP2, RAPGEF2, RASGRF1, RBBP5, RBM20, RDH5, RELA, RERE, RFT1, RFTN1, RGPD6, RHOBTB3, RICTOR, RIGI, RIMS2, RIPOR2, RIPPLY3, RLF, RLN2, RNASE7, RNF180, ROBO1, ROCK1, RPL11, RWDD3, RYBP, S100A10, SAMD4B, SAP30L, SASH1, SBNO2, SCCPDH, SCN2A, SEC24A, SELENON, SEMA3E, SEMA4C, SERPINA9, SETX, SFN, SFSWAP, SH3GL3, SHH, SHISA9, SHMT2, SHOX2, SHTN1, SIAH1, SIN3B, SIRT2, SIRT6, SLC10A1, SLC17A8, SLC25A18, SLC30A4, SLC39A8, SLC40A1, SLC6A20, SLC6A7, SLC8A2, SLCO1C1, SLIT2, SMARCA2, SMARCA4, SMURF1, SNIP1, SNRPA1, SNX17, SOCS2, SOCS6, SPINK1, SPTA1, SS18L1, SS18L2, ST18, STAM, STAT5A, STING1, STIP1, SUPT20H, SYCE3, SYF2, TAF10, TAFA5, TAOK1, TAS2R31, TBC1D10B, TBC1D7, TCF3, TEAD3, TENM4, TFRC, TGFB1, TGFBR2, THY1, TLE4, TLR2, TMEM119, TMEM38A, TMEM95, TNFRSF1A, TNFSF14, TNMD, TNNI2, TNR, TP53BP1, TP63, TRIM48, TRIM49D1, TRIM71, TRIP13, TRPM4, TSC1, TTBK1, TUBA8, TUFM, UBA52, UBE2L3, UBE2N, UBR4, UCP3, UFL1, UMPS, USH2A, VAMP2, VASH2, VAV1, WNT11, WNT3A, WNT5B, WNT7B, XCL1, YES1, YPEL5, YWHAH, ZBTB43, ZDHHC22, ZFPM2, ZNF207, ZNF365, ZNF655
